Paper: PMC7847688
Gene lists read by software from the paper's tables and supplementary files (Rummagene). Names were converted to human gene symbols, whatever the organism studied; row order is not kept.

Column: thnov11p3348.nxml--Substrate
Caption: (Table **1**)  Oncogenic proteins/growth-promoting regulators and tumor suppressors/growth-inhibitory regulators as Pin1 substratesAIB1AKTBCL2JUNCOX2FOSFOXM1HER2MYCSurvivinTaxXBP1ARCDC25Cep55MYBCyclin D1ERFAKHBxHIF1HSF1IRAK1MCL1NanogNF-κBNOTCH1NOTCH3NUR77OCT4p47phoxp53MPGK1PKM2PLKPML-RARαPTPPTP-PESTRAB2ARAF1RSK2S642S6KSeparaseSEPT9BRD4STAT3v-Relβ-cateninBAXCDK10CtIPDAXXFADDFBXW7FOXO4IRF3KLF10PMLpRbRARαRUNX3SMRTAMPKATRAUF1BTKChe1GRK2p27PIP4KRBBP8SMADSmad3SUV39H1TRF1XPO5
Genes (53): POU5F1 MCL1 GRK2 NCOA3 SUV39H1 ATR AKT1 KLF10 RAB2A TERF1 IRAK1 PKM SEPTIN9 BTK NCOR2 PGK1 PLK1 RAF1 AR NOTCH3 MYC XBP1 MYB FOXM1 NOTCH1 STAT3 RBBP8 PTK2 XPO5 FADD HNRNPD HSF1 HIF1A BCL2 RPS6KA3 CDK10 ERBB2 RPS6KB1 DAXX FBXW7 PML BRD4 MT-CO2 FOS BAX JUN RB1 PTPN12 NR4A1 NCF1 FOXO4 IRF3 RUNX3
